Paper: PMC3446451
Gene lists read by software from the paper's tables and supplementary files (Rummagene). Names were converted to human gene symbols, whatever the organism studied; row order is not kept.

Column: ar3800-S1.XLS-Table_S1-ID
Caption: genes were selected to reflect a broad variety of physiological and pathological pathways (Tables S**1**)  Additional file 1Table S1, a complete list of NAPPA proteins, presenting the Entrez gene symbol, protein name, cellular location and molecule type for each protein produced on the NAPPA array within the current study; Table S2, functional networks of NAPPA proteins, listing the physiological and pathological functions of 25 networks constructed from the constituents of the NAPPA arrays used within the current study; Table S3, cluster 1 transcriptional regulation, listing the proteins responsible for transcriptional regulation of the target antigens within cluster 1 (Figure 3Aand Additional File 2 ); and Table S4, cluster 2 transcriptional regulation, listing the proteins responsible for transcriptional regulation of the target antigens within cluster 2 (Figure 3Aand Additional File 2)  Click here for file
Genes (751): AASDHPPT AATF ABHD16A ABI2 ACAD8 ACKR3 ACSBG1 ACSL5 ACTG2 ACTL6B ACTN1 ACTR2 ACTRT2 ACTRT3 ACY1 ADNP2 ADRA2B AGMAT AHCY AICDA ALDH2 ALDOA ALG10 ALG9 ALX1 ANP32A ANXA11 ANXA4 AP1S1 AP3M1 AP4S1 APOA2 APOC1 APOE AQP5 ARF1 ARF5 ARG2 ARHGEF16 ARL1 ARL4C ARMCX1 ARRB2 ASB2 ASL ASS1 ATF3 ATP4B ATP5F1E ATP5ME ATP6AP1 ATP6V0B AUH B3GAT1 B4GALT3 BABAM2 BCL2 BCL2L1 BCL2L13 BCL2L2 BDNF BGN BLK BLMH BMP3 BMX BOP1 BRAF BRD7 BUD13 BUD31 BZW1 C1orf162 C22orf31 C5AR1 C5AR2 C6 C9orf152 CA12 CA9 CAPZB CASK CAV2 CBLB CBX5 CCDC107 CCIN CCL2 CCL21 CCL3L1 CCN1 CCND1 CCNE1 CCNE2 CCNH CCP110 CCR3 CD177 CD1A CD247 CD58 CD9 CD93 CDC25B CDC27 CDC42 CDC42EP1 CDC42SE1 CDC5L CDCA5 CDK4 CDK6 CDKL1 CDKN2A CDKN2B CDR2 CDR2L CDSN CEACAM6 CELA2A CENPK CHD4 CHEK2 CHKA CHN1 CHRM3 CHRNA3 CISH CLDN2 CMPK1 CNMD CNN3 COMMD9 COMP COPZ2 COQ2 COTL1 COX11 COX4I1 COX6A1 COX6C COXFA4L3 CPNE6 CPSF1 CREB3 CRIP1 CRMP1 CRTC1 CSH2 CSNK1A1L CSNK1E CSNK2A1 CTBP1 CTSC CTSL CX3CR1 CXCL11 CXCL8 CXCR4 CYCS CYP4F12 DAG1 DAP3 DAPK2 DBT DCAF7 DDOST DEXI DGKG DHX38 DLG3 DLX3 DMWD DNAJC7 DPPA4 DRD2 DSCC1 DUSP19 DUSP6 DUT DVL2 DYNLT1 E2F6 EEF1A2 EEFSEC EFHC1 EGR2 EIF1 EIF2A EIF2S3 EIF3E EIF3L ELF3 ELK1 ENO1 ENO2 ENPP2 ENSA EPCAM EPHX1 ERBB3 ERCC8 EREG ERI1 ERLIN1 ERRFI1 ESAM ESD ESRRA ETV3 EYA2 EZH1 EZR F11R FABP3 FAIM FAM163A FAM216A FAM76B FANCC FCER1A FECH FEM1A FES FFAR3 FGF10 FGF12 FGF16 FGF7 FGFR4 FGR FICD FKBP10 FKBP11 FKBPL FN1 FNDC4 FOS FPGS FRS3 FSD1 FTSJ3 FUT9 FXYD7 GABRA5 GADD45G GALE GALNT6 GAMT GAP43 GFI1 GFRA1 GJA1 GJA5 GJB1 GJB6 GKAP1 GNA13 GNB3 GNG5 GOT2 GPANK1 GPBP1L1 GPC2 GPN1 GPR153 GPR157 GPR3 GPR63 GPR82 GPR84 GPR87 GPSM2 GRAP2 GSK3A GSK3B GSPT1 GSS GSTP1 GZMA H3-4 H4C6 HABP2 HADH HBG1 HCAR2 HCAR3 HDAC3 HES4 HEY1 HINT3 HK2 HLA-C HLA-DOA HLA-F HMGA1 HMGCS1 HMOX1 HNRNPDL HOMER2 HOMER3 HOOK1 HOXA10 HOXB13 HOXD1 HPR HRAS HSD17B3 HSF2 HSPA2 HSPB7 HUS1 HYAL3 IER2 IFI27 IFRD2 IGSF11 IL24 IL2RG IL6 IL6R IL7 IL9 IMPA2 IMPDH2 INA INSR IPMK IRF5 ISOC1 ITGAX ITGB1BP1 ITPK1 JAZF1 JPT1 JUN JUNB JUP KARS1 KCNK13 KCTD14 KDELR3 KDSR KIF2A KIT KLC4 KLF12 KRT23 KRT8 LALBA LAPTM5 LCK LDHB LEPROTL1 LHFPL6 LIMK1 LRCH3 LRCH4 LRP12 LRR1 LRRC39 LSM2 LSS MAD2L2 MAGEA3 MAGEB4 MAGEC2 MALT1 MAP2K7 MAP3K20 MAP3K7 MAP3K8 MAP4K1 MAPK13 MAPK15 MAT1A MATR3 MCM3 MED28 MESP1 MFAP1 MGP MID2 MIF MINK1 MIPEP MKNK1 MMP10 MMP9 MMUT MOAP1 MOCOS MRPL13 MS4A1 MSH2 MSMO1 MSRB2 MT1M MT2A MUC1 MYC MYCBP MYD88 MYL12A MYL2 MYOG MYOZ2 NCBP1 NDUFA12 NDUFA6 NFKB1 NGF NHLH1 NIF3L1 NIP7 NKG7 NKIRAS2 NLRP12 NME7 NMT2 NPPB NPTX2 NPY1R NR6A1 NRG1 NRSN1 NUDT3 NUP133 OLFM2 OPTN OR13A1 OR2T27 OR51E2 OTUB1 OXR1 OXSR1 P2RY10 P2RY11 P2RY13 PAGE1 PAK3 PARD6A PARL PAX8 PAXBP1 PCDHGC3 PCNA PCOLCE PDCD2 PDCD6IP PDHB PDIA6 PDPK1 PDXK PDZD8 PEX10 PEX11B PEX5 PFKP PGAP6 PHKG1 PHYH PI3 PIGF PIK3CA PIN1 PINK1 PIP4K2A PITHD1 PITX1 PITX2 PKMYT1 PKN2 PLA2G12A PLAT PLEKHF2 PLEKHO1 PLN PLPPR2 PNPLA4 PNRC1 POFUT4 POLR3F POMK POU2F1 POU4F3 PPCDC PPIB PPP1CB PPP1R1B PPP2CB PPP2R2B PPP4C PPY PRDX3 PRKACB PRKACG PRKAG1 PRKCA PRKG1 PRL PRNP PROX1 PSMA4 PSMB10 PSMB3 PSMC3 PSME2 PTGDS PTGIR PTH2R PTMS PTP4A3 PTPN6 PTTG1IP PYGO2 PYROXD2 QPRT RAB26 RAB29 RAB5A RAB6A RAB8A RAB9A RABGEF1 RAC3 RACGAP1 RAD51C RAMP1 RAP1A RARS1 RASD2 RASSF1 RBM12 RCN1 RECQL RELT RFXAP RGR RGS16 RHOA RND3 RNF113A RNF24 RPA3 RPL14 RPL32 RPL6 RPL7A RPL9 RPS13 RPS15 RPS17 RPS21 RPS25 RPS26 RPS5 RPS9 RPSA RRAD RUSC1 S100A1 S100A6 S100A7 S1PR3 SCGB2A2 SCGB3A1 SCN1B SCNM1 SCYL3 SDC3 SDF2 SDF2L1 SDHD SELL SERINC3 SERPINB6 SERPINH1 SERPINI2 SERTAD1 SESN2 SF3A1 SF3A2 SF3B5 SFRP1 SH2D1B SH3BGR SH3GL1 SIX1 SKAP1 SLC16A1 SLC25A10 SLC25A11 SLC25A18 SLC29A1 SLC2A3 SLC2A5 SLC33A1 SLC35B1 SLC35F2 SLC35H1 SLC39A8 SLC7A6 SLCO6A1 SLU7 SMAD4 SMARCAD1 SMCP SNAPC2 SNCG SND1 SNRPA1 SNX11 SNX12 SNX8 SOCS5 SOD3 SORT1 SOX15 SOX2 SOX5 SPATA22 SPATA6 SPDEF SPIB SRA1 SRSF3 SSB SSX3 STAC STK10 STK32B STMN3 STOM STRAP STX6 SULT1C2 SUMO1 SUMO3 SUPT5H SYNGR2 SYTL1 TAAR9 TACSTD2 TAF7 TAF9B TAGLN TBCC TCEAL1 TCL1A TEAD2 TECR TEKT3 TENT5D TERB2 TFCP2 TFIP11 THOC3 THOC5 THOC6 THRA THRSP TIE1 TIMP4 TKFC TKTL1 TM4SF1 TMC6 TMED1 TMED2 TMEM115 TMEM123 TMEM138 TMX4 TNF TNFRSF10A TNFRSF10B TNFRSF17 TNFRSF1B TNFRSF21 TNNC1 TNNI2 TOB1 TOMM22 TP53 TPD52 TPSAB1 TPST1 TPTE TRADD TRAP1 TRIB1 TRIM11 TRIM13 TRIM22 TRIM32 TRIM43 TRIP6 TRPV2 TSACC TTL TUBB3 TUBG2 TUBGCP3 TULP3 TWF1 TYMS UBAP1 UBE2A UBE2B UBE2E3 UBE2L6 UBE2V2 UCHL3 UCP2 ULK2 ULK3 USP44 VAMP4 VAMP8 VBP1 VEGFB VPREB3 VRK2 VTA1 VTI1B VTN WBP11 WFDC1 WNT5A XRCC4 YARS1 ZBTB44 ZFP36L2 ZMYM6 ZMYND11 ZMYND12 ZNF133 ZNF232 ZNF26 ZNF35 ZNF358 ZNF414 ZNF43 ZNF510 ZNF524 ZNF556 ZNF75D ZSCAN12 ZSCAN26 ZSCAN4

Column: ar3800-S1.XLS-Table_S3-Unnamed_3
Genes (37): APBB1 ARID5B BARX2 BRD7 CREB1 DACH1 DLX3 DNTTIP1 EGR2 ESRRA FOS FOXM1 FOXN1 IRF7 KLF2 MYC NRF1 PROX1 PURA PURB RB1 RUNX2 SATB1 SIN3B SIRT2 SMAD7 SMARCA4 SNAI2 SP1 SP3 SPIB TEAD1 TFCP2 TGFB1I1 TSC22D1 YBX1 ZNF148

Column: ar3800-S1.XLS-Table_S4-Unnamed_5
Genes (76): ATN1 BCL10 BMAL1 CCNT1 CDKN2C CEBPA CEBPD CEBPG CITED2 CREB1 DEK EGR1 EP300 ERF ERG ESR1 ESR2 EZH2 FHL2 FOSL1 FOSL2 FOXG1 FOXO3 GABPB1 GATA5 GATA6 HMGB1 HOXA5 HOXB7 HOXB9 ID4 IFI16 IRF3 JUN KLF2 LHX3 LMCD1 MEIS2 MEOX2 MLX MLXIPL NCOA1 NFE2L2 NFKBIB NFKBIE NKRF NR2C2 NR3C1 NRIP1 PAX8 PHB1 PIAS2 PIAS3 PITX1 POU1F1 PPARA PPARG PREB PYCARD RARB REL SREBF2 STAT1 STAT3 STAT4 TAF9 TEAD1 TEAD3 TEAD4 THRA THRB TSC22D1 USF2 ZBTB17 ZEB1 ZEB2

Column: ar3800.nxml--Gene_name
Caption: measurements, independent verification of patient antibody levels to a protein randomly selected from Table **1**  Autoantibodies differentially expressed between circulation and jointCTBP1GNA13PARLGPSN2CBLBBAT5TUBGCP3MOAP1FAM76BTHRAAPOA2EYA2IL6RGPR153HDAC3ARPM1NKG7MAP2K7UBE2AKITPLEKHO1AP1S1NRG1PEX5NR6A1STK10EIF1ZFP36L2COMPACTN1PPP2CBPEX10MAP3K7HMGCS1TRAP1TNNC1
Genes (36): ABHD16A ACTN1 ACTRT3 AP1S1 APOA2 CBLB COMP CTBP1 EIF1 EYA2 FAM76B GNA13 GPR153 HDAC3 HMGCS1 IL6R KIT MAP2K7 MAP3K7 MOAP1 NKG7 NR6A1 NRG1 PARL PEX10 PEX5 PLEKHO1 PPP2CB STK10 TECR THRA TNNC1 TRAP1 TUBGCP3 UBE2A ZFP36L2
